Source: Rummagene, which extracts columns of genes from supplementary tables. Genes are given as human symbols even where the study used another organism, and not in the table's order.

Genes (7): HR, INSL3, NIPAL2, REN, RIMS2, RPRM, SNAP91
Column: ACP2021-6692022.nxml--Symbol
Caption: RNA combination, ultimately leading to a prognostic signature constructed by 7-RNA to be selected (**Table 2**)  The optimal prognostic signatureHRLINC00652INSL3NIPAL2RENRIMS2RPRMSNAP91

Paper: PMC8208884
